Paper: PMC13590397
Gene lists read by software from the paper's tables and supplementary files (Rummagene). Names were converted to human gene symbols, whatever the organism studied; row order is not kept.

Column: DataSheet1.pdf-23-Gene
Genes (7): A2M, AANAT, ABCA1, ABCB1, ABCC1, ABCC11, ABCC2

Column: DataSheet1.pdf-24-Gene
Genes (16): ABCC2, ABCC3, ABCC4, ABCC5, ABCC6, ABCG1, ABCG2, ABL1, ACE, ACTC1, ADA, ADCYAP1R1, ADD1, ADK, ADORA1, PTGDR

Column: DataSheet1.pdf-25-Gene
Genes (9): ADORA1, ADORA2A, ADORA2B, ADORA3, ADRA1A, ADRA1B, ADRA1D, ADRA2A, ADRA2B

Column: DataSheet1.pdf-26-Gene
Genes (18): ADRA2B, ADRA2C, ADRB1, ADRB2, ADRB3, AFP, AGBL4, AGER, AGT, AGTR1, AHR, AKT1, ALB, ALCAM, ALDH1A1, ALDH3A1, ALK, ALOX15

Column: DataSheet1.pdf-27-Gene
Genes (19): ALOX15, ALOX15B, ALOX5, AMACR, ANKK1, ANPEP, ANXA1, APAF1, APC, APEX1, APOA1, APOA5, APOB, APOE, APP, APRT, AQP1, AQP4, AR

Column: DataSheet1.pdf-28-Gene
Genes (15): AR, ARNT, ARSB, ATAD5, ATF4, ATG4B, ATM, ATP4A, ATP4B, ATRX, ATXN2, AURKA, AVPR2, B2M, B4GALT2

Column: DataSheet1.pdf-29-Gene
Genes (12): BAX, BAZ2B, BCHE, BCL2, BDKRB2, BDNF, BGLAP, BIRC5, BLM, BLMH, BMP7, BRAF

Column: DataSheet1.pdf-30-Gene
Genes (22): BRCA1, BRD2, BRD3, BRD4, BRDT, CACNA1C, CACNA1D, CACNA1F, CACNA1S, CALR, CALY, CAMK2B, CARTPT, CASR, CAST, CBFB, CBR1, CBR3, CBX1, CCKBR, CCL17, CCL18

Column: DataSheet1.pdf-31-Gene
Genes (27): CCL18, CCN2, CCND1, CCNK, CD1A, CD38, CD40LG, CD44, CD80, CD86, CDC25C, CDH13, CDH17, CDK1, CDK2, CDK4, CDK6, CDKN1A, CDKN1B, CEP68, CFHR4, CFL1, CHAT, CHIA, CHKA, CHN2, CHRM1

Column: DataSheet1.pdf-32-Gene
Genes (21): CHRM1, CHRM2, CHRM3, CHRM4, CHRM5, CHUK, CKM, CNR1, COL18A1, COL26A1, COLEC10, COMT, COQ2, COX8A, CP, CREBBP, CRH, CRHR1, CRISPLD2, CSF1R, CSF2

Column: DataSheet1.pdf-33-Gene
Genes (16): CSF2, CTDSP1, CTLA4, CTNNB1, CUX2, CXCL10, CXCL8, CXCR1, CXCR2, CYB5R1, CYB5R2, CYB5R3, CYB5R4, CYP11B1, CYP11B2, CYP19A1

Column: DataSheet1.pdf-35-Gene
Genes (7): CYP1A2, CYP1B1, CYP24A1, CYP27B1, CYP2A6, CYP2B6, CYP2C19

Column: DataSheet1.pdf-41-Gene
Genes (22): CYP3A5, CYP3A7, CYP4F2, CYP51A1, CYP7B1, CYTH2, DCN, DDIT3, DEFA1, DEFA5, DES, DHFR, DIABLO, DKK1, DLG5, DNMT1, DNTT, DOK5, DPEP1, DPP4, DPYD, DRD1

Column: DataSheet1.pdf-42-Gene
Genes (8): DRD1, DRD2, DRD3, DTYMK, DUX1, E2F1, EGFR, EHMT2

Column: DataSheet1.pdf-43-Gene
Genes (18): EHMT2, EIF2AK4, ENO2, EPHX1, EPM2A, ERBB2, ERCC1, ERCC2, ESR1, ESR2, EXO1, F10, F11, F13A1, F2, F2R, F2RL1, F5

Column: DataSheet1.pdf-44-Gene
Genes (19): F8, F9, FAAH, FABP1, FAS, FCER1G, FCGR3A, FCGR3B, FDPS, FEN1, FGF2, FGFR2, FGFR4, FKBP5, FOLH1, FOLR1, FOS, FOXO1, FPGS

Column: DataSheet1.pdf-45-Gene
Genes (6): FPR1, FSIP1, FTO, G6PD, GABRA1, GABRA2

Column: DataSheet1.pdf-47-Gene
Genes (39): ABL1, ADRB3, APOE, ATF4, B4GALT2, BAX, CHRM3, CREBBP, CYP1B1, CYP2D6, CYP3A43, ERCC1, FOS, FTO, GCLC, GGT1, GLP1R, GNAS, GSR, GSTP1, GTF2B, HRH1, HSPA5, HSPA8, IMPDH1, JUN, JUNB, MECP2, MVK, PIK3R2, PLOD1, PRDX1, PTH1R, RAD52, RPS19, SCN9A, SDHB, SLC19A1, SLC23A2

Column: DataSheet1.pdf-48-Gene
Genes (8): SLC29A2, SOD1, STS, TGM2, TMEM167A, UGT1A4, WRN, ZBTB22
